Paper: PMC10730432
Gene lists read by software from the paper's tables and supplementary files (Rummagene). Names were converted to human gene symbols, whatever the organism studied; row order is not kept.

Column: main.nxml--Protein
Caption: with the disease (Fig. 7) and listing all differentially up-regulated peptides in the network (**Table 1**)  Up-regulated peptides identified in structural domains of proteins found to be associated with PDTTNTCAF1GAPDHDCLK2IRS1CARMIL1FHOD1WNK1RPS6KA3PCLOAPCPLECIL16LRP1
Genes (14): APC CARMIL1 DCLK2 FHOD1 GAPDH IL16 IRS1 LRP1 PCLO PLEC RPS6KA3 TCAF1 TTN WNK1
